Paper: PMC6936241
Gene lists read by software from the paper's tables and supplementary files (Rummagene). Names were converted to human gene symbols, whatever the organism studied; row order is not kept.

Column: cbm-16-4-700.nxml--Genes
Caption: KRAS (31.7% vs. 9.6%), BRAF (1.6% vs. 1.8%), and HER2 (0.2% vs. 3.8%), respectively (**Table 2**)  Mutation rates of selected genes (10% or more) in NSCLCs associated with smohaze or notALKCACNA1EEGFRKRASMYH3NRXN2RB1CC1RTL1RYR2TP53XIRP2
Genes (11): ALK, CACNA1E, EGFR, KRAS, MYH3, NRXN2, RB1CC1, RTL1, RYR2, TP53, XIRP2
